Gene lists read by software from the paper's tables and supplementary files (Rummagene). Names were converted to human gene symbols, whatever the organism studied; row order is not kept.

Genes (19): BAX, BCL2L15, CAMKK1, CASP14, CCL24, DRC9, GPR179, INHBB, LCK, MAPK13, PTGR1, PTX3, RAB37, TLR4, TLR7, TNFRSF1A, TNFRSF25, TUBB3, UCP1
Column: 41598_2023_Article_29224.nxml--Gene_name
Caption: a heatmap (Fig. 6; Supplementary Fig. S1). The DESeq2 software identified a total of **4**  Differentially expressed genes (DEG) in blood samples of goats transported for 180 min vs. goats not transported (control)PTX3CAMKK1MAPK13TLR4TLR7TNFRSF1ACCL24BCL2L15CASP14BAXIQCGPTGR1RF00602TNFRSF25LCKINHBBGPR179UCP1RAB37TUBB3

Paper: PMC9898539
